Paper: PMC5973400
Gene lists read by software from the paper's tables and supplementary files (Rummagene). Names were converted to human gene symbols, whatever the organism studied; row order is not kept.

Column: ott-11-2991.nxml--Target_gene
Caption: The mRNA expression of PRDM1, PRDM2, PRDM3, PRDM**5**  PRDM mRNA levels in lung tissues of lung adenocarcinoma patients (n=23)PRDM1PRDM2PRDM5PRDM6PRDM10PRDM14PRDM15PRDM16
Genes (13): PRDM12, PRDM8, PRDM2, PRDM16, PRDM5, PRDM10, PRDM14, PRDM6, PRDM15, MECOM, PRDM7, PRDM13, PRDM1

Column: ott-11-2991.nxml--Gene
Caption: The mRNA expression of PRDM1, PRDM2, PRDM3, PRDM**5**  PRDM mRNA levels in lung tissues of lung adenocarcinoma patients (n=23)PRDM1PRDM2PRDM5PRDM6PRDM10PRDM14PRDM15PRDM16
Genes (8): PRDM10, PRDM1, PRDM2, PRDM15, PRDM14, PRDM16, PRDM6, PRDM5
